Gene lists read by software from the paper's tables and supplementary files (Rummagene). Names were converted to human gene symbols, whatever the organism studied; row order is not kept.

Genes (12): ASPM, BMPR1A, CTNNA1, CTNNB1, DDX6, DOCK7, EIF4E, EPAS1, FANCD2, FGF2, FGFR2, FOXO1
Column: genes-14-01223.pdf-0-Unnamed_0

Genes (39): ACTB, FRS2, GAPDH, HIF1A, HMGA2, ID4, KDM1A, KIT, KITLG, KLF10, LIF, MCPH1, MED14, MED21, MED27, MED7, MTF2, NF1, NKAP, NOTCH2, PAX6, PRRX1, RAB10, RACGAP1, RBPJ, RTF1, RUNX1, SFRP2, SMC3, SNAI2, SOX5, SS18, STAT3, TAF4B, TBX3, TET1, TGFB1, VPS72, WNT2B
Column: genes-14-01223.pdf-1-Unnamed_0

Paper: PMC10297922
